Paper: PMC11605186
Source: Rummagene, which extracts columns of genes from supplementary tables. Genes are given as human symbols even where the study used another organism, and not in the table's order.

Column: mmc7.xlsx-Table_S11-Unnamed_7
Genes (769): ABHD11 ABL1 ACAD10 ADAR ADCY9 AGAP3 AGPAT2 AHDC1 AHNAK ANKHD1 ANKLE1 ANKRD11 ANKRD17 ANKRD42 ANKRD49 ANKS6 APC APOLD1 ARFRP1 ARHGAP21 ARHGAP32 ARHGAP35 ARHGAP5 ARHGEF39 ARID5B ARMC7 ARPC5L ARRDC2 ARSG ARTN ASF1B ASPM ASXL1 ASXL2 ATF1 ATF4 ATMIN ATP11B ATP6V1F ATXN7L3B AUNIP AURKA B3GALT6 B3GAT3 BACH1 BANF1 BANP BAZ1B BBC3 BCCIP BCL10 BCL7A BCOR BEND3 BHLHE40 BIRC5 BIRC6 BLM BLOC1S4 BLTP3A BORA BPTF BRCA1 BRCA2 BRD4 BRIP1 BRIX1 BRPF3 BRWD1 BTBD3 BTBD6 BTN3A2 C10orf88 C17orf67 C1orf159 C1orf35 C1orf52 C1orf74 C21orf58 C4orf46 C5orf34 C8orf58 CALR CASC3 CBX2 CBX4 CCDC167 CCDC32 CCDC51 CCDC77 CCNF CCNJ CDAN1 CDC25A CDC25C CDC42EP3 CDC42EP4 CDC7 CDCA3 CDCA5 CDCA8 CDK2AP2 CDKN2C CDT1 CEBPB CELSR3 CENPA CENPF CENPI CENPK CENPL CENPP CEP120 CEP19 CEP78 CES2 CHAC2 CHAF1B CHCHD3 CHID1 CHPF CHST12 CHTF18 CIAO1 CITED2 CKAP2 CKAP2L CLBA1 CLMB CLSPN CLTCL1 CNOT2 COA4 COMMD5 CPSF4 CREBBP CREBZF CSNK1G3 CSRNP1 CSTF2T CTNNBL1 CTR9 CTSA CYB5B CYP27B1 CYP2R1 CYREN CYTH2 DAG1 DAPK3 DAZAP1 DBF4B DCAF1 DCAF5 DCP2 DDIAS DDRGK1 DDX10 DDX11 DDX17 DDX21 DDX23 DDX27 DDX31 DDX46 DDX54 DDX55 DEDD2 DEK DEPDC1B DHODH DHRS7B DHX34 DHX37 DIDO1 DKK1 DLX4 DNAAF5 DNAJA1 DNAJB1 DNAJC22 DNMT1 DNMT3A DOT1L DTL DTYMK DUSP11 E2F1 E2F3 E2F6 E2F8 EEF1AKMT4 EEF1G EFL1 EHD1 EID1 EIF2S2 EIF3A EIF3B ELF4 EMC4 ENDOV EP300 EPM2AIP1 ERCC6L ERI1 ESCO2 ESPL1 ESS2 EVC EXO1 EZH2 FAM32A FANCB FANCF FASTKD4 FBXO11 FBXO5 FDXR FEM1A FEM1B FEM1C FEN1 FLAD1 FOSL1 FOSL2 FOXK2 FOXM1 FOXN3 FSAF1 FTSJ1 FUNDC1 GABPB1 GALNT14 GATAD2A GCN1 GEMIN6 GEN1 GET1 GINS2 GINS3 GLG1 GMNN GNAS GNL2 GOLGA4 GORAB GPKOW GPR158 GPRIN1 GRAMD4 GSR GTF2E1 GTF2H1 GTPBP2 GTSE1 HASPIN HAUS8 HDDC3 HEXIM1 HIPK2 HIRA HJURP HLCS HMGB2 HMGN1 HNRNPF HOXA1 HOXA11 HOXA13 HOXB13 HOXC10 HOXC11 HOXC4 HPS1 HS2ST1 HS6ST1 HSBP1L1 HSP90AA1 HSP90AB1 HSP90B1 HSPA9 IER5 IFIT5 IGF2BP2 IGF2BP3 IL4I1 IL6ST ILF2 ING3 INIP INTS13 INTS14 INTS7 IQCC IQGAP1 IQGAP3 IRF2BP2 IRF2BPL ISL2 ISOC2 IST1 ITGA1 ITGA5 IVD IWS1 JUN JUND KANSL3 KAT6A KCTD12 KDM2A KDM2B KIAA0753 KIAA2013 KIDINS220 KIF11 KIF14 KIF18A KIF18B KIF20B KIF24 KIF4A KIF5B KIFC2 KLHDC4 KMT2E KMT5C KNL1 KNSTRN KPNB1 KREMEN2 L3MBTL3 LAMC1 LARP1 LEMD3 LGALS3BP LIG3 LIMK1 LIN9 LIPT2 LRFN4 LRR1 LRWD1 LZTR1 MAD2L1BP MAP3K20 MAP3K21 MAP4 MAP7D3 MAPK12 MARK3 MAST2 MBD4 MBTPS2 MCM10 MCM2 MCM3 MDM2 MED19 MED31 MEF2B MESD MEX3A MFAP1 MGAT1 MGME1 MICAL3 MKI67 MPV17L2 MRGBP MRPL36 MRPL52 MRPS5 MRPS6 MSL3B MSN MTERF3 MTFP1 MTG1 MTHFS MTMR3 MTNAP1 MXD3 MYC MYDGF MYH9 N4BP2L2 NAA60 NAGLU NANP NCEH1 NCLN NCOR1 NDC1 NDUFAF1 NDUFAF7 NFE2L1 NFE2L2 NFX1 NIF3L1 NIPBL NME4 NOLC1 NONO NOP14 NOP2 NOP58 NPM1 NR2C2AP NR2F6 NRF1 NSD1 NSD2 NTSR1 NUCKS1 NUCLEOLIN NUDCD3 NUFIP2 NUMA1 NVL NXT1 OGFOD1 OGFR OPA3 ORC1 ORC6 OSBP OXLD1 OXSM OXSR1 P2RY11 P4HB PAAF1 PACC1 PAQR4 PARP1 PARP6 PARPBP PASK PBDC1 PCIF1 PCNX1 PCNX4 PCYT2 PDCD11 PDCL PDRG1 PELP1 PES1 PEX2 PFDN4 PGBD4 PGPEP1 PHF3 PHKG2 PICK1 PIF1 PIGA PIK3R1 PIMREG PKP4 PLAGL2 PLEC PLEKHG2 PMAIP1 PNN PNPLA6 POC1A POGZ POLE3 POLQ POLR1A POLR2H POLR3B POP5 PPIG PPIL2 PPM1D PPM1G PPP1R12A PPP1R35 PPP1R8 PPP1R9B PPP4C PRCC PRKCSH PRKRIP1 PROSER2 PRP4K PRPF38A PRR7 PRRC2B PRSS23 PSEN1 PSME3IP1 PSRC1 PTRH2 PTTG1IP PUM3 PURA PURB PUS3 PUS7 PYCR1 R3HDM1 RAB17 RAB3GAP1 RAB8A RABEPK RABIF RABL6 RAD9A RANBP2 RANGRF RAP2C RBBP8 RBBP9 RBM12B RBM14-RBM4 RBM15 RBM17 RBM25 RBM28 RBM33 RBM34 RBM6 RBSN RCC1 RCC1L RCCD1 RECQL4 RFWD3 RHNO1 RIOK1 RIPK2 RMI1 RMI2 RNF121 RNF146 RNF25 RNFT2 RPAIN RPL28 RPL41 RPL5 RPL7L1 RPP38 RPRD2 RPS24 RPS6 RPTOR RSPRY1 RTF1 RTKN2 SAC3D1 SAPCD2 SCAF8 SCAP SCARB1 SDF2 SDF2L1 SDHAF1 SEC24C SEPTIN11 SERGEF SETD2 SFMBT1 SFPQ SGO1 SGO2 SGSH SH3KBP1 SHCBP1 SIK3 SIMC1 SIRT7 SKA3 SKI SLC19A1 SLC25A17 SLC25A19 SLC25A44 SLC2A1 SLC35G1 SLC38A10 SLC38A12 SLC43A1 SLC5A6 SLC7A5 SLTM SLX4 SMARCA4 SMC1A SMC3 SMIM20 SMUG1 SNRNP25 SOCS6 SON SP1 SP3 SPA17 SPATS2 SPECC1 SPECC1L SPEN SPIDR SPPL2B SPRTN SRCAP SREK1 SRPRB SRRT SRSF11 SS18L2 SSRP1 STEAP3 STIL STK17B STXBP4 SUPT5H SUPV3L1 SUV39H1 SUV39H2 TAB2 TACC2 TAF13 TAF7 TAPT1 TASOR TBC1D13 TCOF1 TEDC2 TELO2 TESK1 TESMIN TEX10 THAP11 THRAP3 THUMPD2 TICAM1 TICRR TIGD2 TIMELESS TIMM9 TIMP2 TIPE1 TK1 TLCD1 TMEM127 TMEM140 TMEM177 TMEM248 TMEM43 TMEM60 TMPO TMSB10 TNFRSF10B TNFRSF12A TNFSF9 TNRC6A TOB2 TOP1 TOP2A TOR1B TOR2A TOR3A TPM4 TPST2 TPX2 TRAIP TRIB3 TRIM24 TRIM45 TROAP TRUB2 TSC22D1 TSEN54 TSHZ1 TSPAN14 TSPYL4 TTC39C TTC7A TUBG1 TUG1 TULP3 TULP4 TWNK TXNDC11 TXNDC12 U2SURP UBALD2 UBC UBE2J2 UBE2Q1 UBQLN2 UBTF UFC1 UHRF1 UNK UNKL UPF3B UQCC4 UQCC5 UQCRB URB2 URGCP-MRPS24 UROD USP42 USPL1 VAMP8 VEGFA WARS2 WBP1L WDCP WDR3 WDR53 WDR59 WDR6 WDR75 WHAMM XPO6 XPR1 XRCC2 YBX1 YIPF3 YIPF6 YJU2B YLPM1 YTHDF1 YTHDF3 YWHAZ ZBTB1 ZBTB14 ZBTB18 ZBTB38 ZBTB45 ZC3HC1 ZCCHC14 ZDHHC4 ZDHHC7 ZFP36 ZFP36L1 ZFP36L2 ZIC5 ZKSCAN1 ZMAT2 ZMIZ1 ZMYND19 ZNF133 ZNF146 ZNF212 ZNF275 ZNF324B ZNF337 ZNF367 ZNF408 ZNF581 ZNF584 ZNF618 ZNF621 ZNF638 ZNF692 ZNF789 ZNF821 ZNHIT2 ZWILCH ZWINT

Column: mmc7.xlsx-Table_S11-Unnamed_9
Genes (768): ABHD11 ABL1 ACAD10 ADAR ADCY9 AGAP3 AGPAT2 AHDC1 AHNAK ANKHD1 ANKLE1 ANKRD11 ANKRD17 ANKRD42 ANKRD49 ANKS6 APC APOLD1 ARFRP1 ARHGAP21 ARHGAP32 ARHGAP35 ARHGAP5 ARHGEF39 ARID5B ARMC7 ARPC5L ARRDC2 ARSG ARTN ASF1B ASPM ASXL1 ASXL2 ATF1 ATF4 ATMIN ATP11B ATP6V1F ATXN7L3B AUNIP AURKA B3GALT6 B3GAT3 BACH1 BANF1 BANP BAZ1B BBC3 BCCIP BCL10 BCL7A BCOR BEND3 BHLHE40 BIRC5 BIRC6 BLM BLOC1S4 BLTP3A BORA BPTF BRCA1 BRCA2 BRD4 BRIP1 BRIX1 BRPF3 BRWD1 BTBD3 BTBD6 BTN3A2 C10orf88 C17orf67 C1orf159 C1orf35 C1orf52 C1orf74 C21orf58 C4orf46 C5orf34 C8orf58 CALR CASC3 CBX2 CBX4 CCDC167 CCDC32 CCDC51 CCDC77 CCNF CCNJ CDAN1 CDC25A CDC25C CDC42EP3 CDC42EP4 CDC7 CDCA3 CDCA5 CDCA8 CDK2AP2 CDKN2C CDT1 CEBPB CELSR3 CENPA CENPF CENPI CENPK CENPL CENPP CEP120 CEP19 CEP78 CES2 CHAC2 CHAF1B CHCHD3 CHID1 CHPF CHST12 CHTF18 CIAO1 CITED2 CKAP2 CKAP2L CLBA1 CLMB CLSPN CLTCL1 CNOT2 COA4 COMMD5 CPSF4 CREBBP CREBZF CSNK1G3 CSRNP1 CSTF2T CTNNBL1 CTR9 CTSA CYB5B CYP27B1 CYP2R1 CYREN CYTH2 DAG1 DAPK3 DAZAP1 DBF4B DCAF1 DCAF5 DCP2 DDIAS DDRGK1 DDX10 DDX11 DDX17 DDX21 DDX23 DDX27 DDX31 DDX46 DDX54 DDX55 DEDD2 DEK DEPDC1B DHODH DHRS7B DHX34 DHX37 DIDO1 DKK1 DLX4 DNAAF5 DNAJA1 DNAJB1 DNAJC22 DNMT1 DNMT3A DOT1L DTL DTYMK DUSP11 E2F1 E2F3 E2F6 E2F8 EEF1AKMT4 EEF1G EFL1 EHD1 EID1 EIF2S2 EIF3A EIF3B ELF4 EMC4 ENDOV EP300 EPM2AIP1 ERCC6L ERI1 ESCO2 ESPL1 ESS2 EVC EXO1 EZH2 FAM32A FANCB FANCF FASTKD4 FBXO11 FBXO5 FDXR FEM1A FEM1B FEM1C FEN1 FLAD1 FOSL1 FOSL2 FOXK2 FOXM1 FOXN3 FSAF1 FTSJ1 FUNDC1 GABPB1 GALNT14 GATAD2A GCN1 GEMIN6 GEN1 GET1 GINS2 GINS3 GLG1 GMNN GNAS GNL2 GOLGA4 GORAB GPKOW GPR158 GPRIN1 GRAMD4 GSR GTF2E1 GTF2H1 GTPBP2 GTSE1 HASPIN HAUS8 HDDC3 HEXIM1 HIPK2 HIRA HJURP HLCS HMGB2 HMGN1 HNRNPF HOXA1 HOXA11 HOXA13 HOXB13 HOXC10 HOXC11 HOXC4 HPS1 HS2ST1 HS6ST1 HSBP1L1 HSP90AA1 HSP90AB1 HSP90B1 HSPA9 IER5 IFIT5 IFNAR2-IL10RB IGF2BP2 IGF2BP3 IL4I1 IL6ST ILF2 ING3 INIP INTS13 INTS14 INTS7 IQCC IQGAP1 IQGAP3 IRF2BP2 IRF2BPL ISL2 ISOC2 IST1 ITGA1 ITGA5 IVD IWS1 JUN JUND KANSL3 KAT6A KCTD12 KDM2A KDM2B KIAA0753 KIAA2013 KIDINS220 KIF11 KIF14 KIF18A KIF18B KIF20B KIF24 KIF4A KIF5B KIFC2 KLHDC4 KMT2E KMT5C KNL1 KNSTRN KPNB1 KREMEN2 L3MBTL3 LAMC1 LARP1 LEMD3 LGALS3BP LIG3 LIMK1 LIN9 LIPT2 LRFN4 LRR1 LRWD1 LZTR1 MAD2L1BP MAP3K20 MAP3K21 MAP4 MAP7D3 MAPK12 MARK3 MAST2 MBD4 MBTPS2 MCM10 MCM2 MCM3 MDM2 MED19 MED31 MESD MEX3A MFAP1 MGAT1 MGME1 MICAL3 MKI67 MPV17L2 MRGBP MRPL36 MRPL52 MRPS5 MRPS6 MSN MTERF3 MTFP1 MTG1 MTHFS MTMR3 MTNAP1 MXD3 MYC MYDGF MYH9 N4BP2L2 NAA60 NAGLU NANP NCEH1 NCLN NCOR1 NDC1 NDUFAF1 NDUFAF7 NFE2L1 NFE2L2 NFX1 NIF3L1 NIPBL NME4 NOLC1 NONO NOP14 NOP2 NOP58 NPM1 NR2C2AP NR2F6 NRF1 NSD1 NSD2 NTSR1 NUCKS1 NUCLEOLIN NUDCD3 NUFIP2 NUMA1 NVL NXT1 OGFOD1 OGFR OPA3 ORC1 ORC6 OSBP OXLD1 OXSM OXSR1 P2RY11 P4HB PAAF1 PACC1 PAQR4 PARP1 PARP6 PARPBP PASK PBDC1 PCIF1 PCNX1 PCNX4 PCYT2 PDCD11 PDCL PDRG1 PELP1 PES1 PEX2 PFDN4 PGBD4 PGPEP1 PHF3 PHKG2 PICK1 PIF1 PIGA PIK3R1 PIMREG PKP4 PLAGL2 PLEC PLEKHG2 PMAIP1 PNN PNPLA6 POC1A POGZ POLE3 POLQ POLR1A POLR2H POLR3B POP5 PPIG PPIL2 PPM1D PPM1G PPP1R12A PPP1R35 PPP1R8 PPP1R9B PPP4C PRCC PRKCSH PRKRIP1 PROSER2 PRP4K PRPF38A PRR7 PRRC2B PRSS23 PSEN1 PSME3IP1 PSRC1 PTRH2 PTTG1IP PUM3 PURA PURB PUS3 PUS7 PYCR1 R3HDM1 RAB17 RAB3GAP1 RAB8A RABEPK RABIF RABL6 RAD9A RANBP2 RANGRF RAP2C RBBP8 RBBP9 RBM12B RBM14-RBM4 RBM15 RBM17 RBM25 RBM28 RBM33 RBM34 RBM6 RBSN RCC1 RCC1L RCCD1 RECQL4 RFWD3 RHNO1 RIOK1 RIPK2 RMI1 RMI2 RNF121 RNF146 RNF25 RNFT2 RPAIN RPL28 RPL41 RPL5 RPL7L1 RPP38 RPRD2 RPS24 RPS6 RPTOR RSPRY1 RTF1 RTKN2 SAC3D1 SAPCD2 SCAF8 SCAP SCARB1 SDF2 SDF2L1 SDHAF1 SEC24C SEPTIN11 SERGEF SETD2 SFMBT1 SFPQ SGO1 SGO2 SGSH SH3KBP1 SHCBP1 SIK3 SIMC1 SIRT7 SKA3 SKI SLC19A1 SLC25A17 SLC25A19 SLC25A44 SLC2A1 SLC35G1 SLC38A10 SLC38A12 SLC43A1 SLC5A6 SLC7A5 SLTM SLX4 SMARCA4 SMC1A SMC3 SMIM20 SMUG1 SNRNP25 SOCS6 SON SP1 SP3 SPA17 SPATS2 SPECC1 SPECC1L SPEN SPIDR SPPL2B SPRTN SRCAP SREK1 SRPRB SRRT SRSF11 SS18L2 SSRP1 STEAP3 STIL STK17B STXBP4 SUPT5H SUPV3L1 SUV39H1 SUV39H2 TAB2 TACC2 TAF13 TAF7 TAPT1 TASOR TBC1D13 TCOF1 TEDC2 TELO2 TESK1 TESMIN TEX10 THAP11 THRAP3 THUMPD2 TICAM1 TICRR TIGD2 TIMELESS TIMM9 TIMP2 TIPE1 TK1 TLCD1 TMEM127 TMEM140 TMEM177 TMEM248 TMEM43 TMEM60 TMPO TMSB10 TNFRSF10B TNFRSF12A TNFSF9 TNRC6A TOB2 TOP1 TOP2A TOR1B TOR2A TOR3A TPM4 TPST2 TPX2 TRAIP TRIB3 TRIM24 TRIM45 TROAP TRUB2 TSC22D1 TSEN54 TSHZ1 TSPAN14 TSPYL4 TTC39C TTC7A TUBG1 TUG1 TULP3 TULP4 TWNK TXNDC11 TXNDC12 U2SURP UBALD2 UBC UBE2J2 UBE2Q1 UBQLN2 UBTF UFC1 UHRF1 UNK UNKL UPF3B UQCC4 UQCC5 UQCRB URB2 URGCP-MRPS24 UROD USP42 USPL1 VAMP8 VEGFA WARS2 WBP1L WDCP WDR3 WDR53 WDR59 WDR6 WDR75 WHAMM XPO6 XPR1 XRCC2 YBX1 YIPF3 YIPF6 YJU2B YLPM1 YTHDF1 YTHDF3 YWHAZ ZBTB1 ZBTB14 ZBTB18 ZBTB38 ZBTB45 ZC3HC1 ZCCHC14 ZDHHC4 ZDHHC7 ZFP36 ZFP36L1 ZFP36L2 ZIC5 ZKSCAN1 ZMAT2 ZMIZ1 ZMYND19 ZNF133 ZNF146 ZNF212 ZNF275 ZNF324B ZNF337 ZNF367 ZNF408 ZNF581 ZNF584 ZNF618 ZNF621 ZNF638 ZNF692 ZNF789 ZNF821 ZNHIT2 ZWILCH ZWINT
